Paper: PMC12309497
Gene lists read by software from the paper's tables and supplementary files (Rummagene). Names were converted to human gene symbols, whatever the organism studied; row order is not kept.

Column: fvets-12-1458279.nxml-Table_1-Gene
Genes (21): CALCB, CLDN1, CLDN2, CLDN4, CLDN5, CLDN7, GAPDH, IL10, IL6, TAC1, TJP1, TLR1, TLR10, TLR2, TLR3, TLR4, TLR5, TLR6, TLR7, TLR8, TLR9
